Paper: PMC7914369
Source: Rummagene, which extracts columns of genes from supplementary tables. Genes are given as human symbols even where the study used another organism, and not in the table's order.

Column: thnov11p3676s2.xls-METTL14-KOvsCtrl-Genesymbol
Caption: Supplementary table S3  Click here for additional data file
Genes (711): ABCA1 ACOT1 ACP3 ACRBP ACTA2 ACTC1 ACTG2 ACTRT3 ACY1 ADAM19 ADAMTS16 ADGRE2 ADHFE1 ADM5 ADTRP AFF3 AIFM3 AK1 AK7 AK9 ALPK3 AMACR AMDHD1 AMN1 AMPD3 ANGPTL1 ANGPTL8 ANK2 ANKRD2 ANKRD34A ANKRD37 ANKRD53 ANKRD63 ANO2 AOC1 AOC2 AOX1 AP3B2 APC2 APOBEC3C APOBR APOE APOLD1 AREG ARHGAP4 ARL4C ARMCX6 ARNT2 ASPNAT ASPRV1 ATF7IP2 ATL1 ATP6V1B1 AURKC AVIL AVPR2 B3GAT2 B3GNT4 B3GNT7 B4GALT6 BAHCC1 BAIAP2L2 BAIAP3 BEAN1 BHMT BMP2 BMPR1B BPTF BRICD5 BRME1 BSCL2 BTBD18 BTBD8 C10orf143 C11orf16 C11orf96 C16orf86 C16orf89 C16orf95 C18orf32 C19orf38 C1QTNF3 C1QTNF9B C1orf116 C20orf204 C2CD4C C5 CABCOCO1 CALML6 CAPN5 CARD6 CASKIN1 CASP14 CATIP CCDC110 CCDC146 CCDC169 CCDC171 CCDC24 CCDC62 CCDC78 CCDC92 CCL20 CCN4 CD160 CD226 CD74 CDC20 CDH15 CDH5 CDHR2 CDHR4 CDK1 CEACAM19 CELA2B CENPS-CORT CFAP100 CFAP157 CFAP210 CFAP44 CFAP53 CFAP92 CFD CHD1 CHRD CHST13 CIMAP1C CLDN23 CLGN CLN3 CLYBL CMTM1 CMYA5 CNFN CNTN4 COL26A1 COL3A1 COL8A1 CORT CPAMD8 CPQ CRACDL CREBRF CRYBB3 CRYBG1 CSTF3 CTSS CUZD1 CXCL3 CYB561D1 CYB5D2 CYFIP2 CYGB CYP1A1 CYP20A1 CYP2E1 CYSRT1 DAW1 DCAF4L1 DCST1 DEF6 DGAT2 DGKG DHDH DHFR2 DISC1 DLK1 DNAAF1 DNAH1 DNAH6 DNAI4 DNAI7 DOK3 DRP2 DUSP18 E2F5 ECM2 EDEM3 EFCAB11 EFHB EFNA4 EFNB1 EGR1 ELAC1 ENTPD3 EPHB2 EPSTI1 ERAP2 ESPN ESRP2 EXOC3L4 F2RL3 FA2H FAAH FAM167A FAM174B FAM194C FAM43A FAM9B FBP2 FBXL17 FBXL19 FBXO10 FBXO24 FBXO4 FBXO6 FBXW10 FBXW10B FCGRT FCMR FER1L5 FES FGL1 FHAD1 FLRT1 FLRT3 FMO5 FOXE1 FOXH1 FOXP3 FOXS1 FRK FRMD5 FUT7 FUZ FYB1 GABRG2 GADD45G GAL3ST4 GALNT12 GARIN5A GAS7 GBP2 GDF7 GDPD3 GEM GFAP GGT5 GGT7 GJA3 GJB7 GLRA2 GLRB GLTPD2 GNB3 GNG10 GNG13 GNG14 GNRHR GOLGA6L2 GP1BA GPD1 GPR137 GPR19 GPR39 GRHL2 GRIA4 GRIK1 GRIN3A GRIN3B GRM1 GRM7 GUCY1A2 H1-6 H2AC21 H3-5 H4C12 H4C4 HAGHL HAPLN2 HDC HEATR4 HES2 HGSNAT HHIPL1 HMCN1 HOXA1 HOXC5 HOXC8 HOXD11 HPCA HPDL HPGD HYAL3 HYLS1 IFIH1 IFNK IFT46 IGF1 IGFBP5 IKBKE IL17D IL20 INAVA INHA INHBB IPCEF1 IRAK3 ISLR2 ISYNA1 ITFG2 ITGB3 JPH3 KAT14 KAZALD1 KCNAB1 KCNK7 KCNT1 KCNV2 KCTD7 KDELR3 KDM8 KHDRBS3 KIAA1614 KLB KLF15 KLF17 KLF4 KLHDC1 KLHDC7B KLHL3 KLRC2 KNDC1 KRCC1 KREMEN2 KRT16 KRT4 L3MBTL3 LAMA2 LAT LEAP2 LEPR LGR5 LHX9 LIN28B LNX1 LOXL4 LPXN LRRC19 LRRC26 LRRC4B LRRC69 LRRC73 LRRC75B LRRN2 LSMEM1 LYRM1 MAMDC4 MAMSTR MATN3 MBOAT7 MEF2C MEGF6 MEGF8 MEIOC METAP1D METRN MFAP3L MGAT3 MGAT4A MINAR1 MISFA MMP16 MMP19 MORN1 MORN4 MROH8 MT1G MUC3A MYADML2 MYH1 MYH2 MYH3 MYL5 MYLK MYLK2 MYLK3 MYLK4 NALCN NCALD NCCRP1 NDUFA11 NDUFA13 NEB NEGR1 NFE2 NFIX NFKBIZ NGFR NHEJ1 NHLH1 NKAIN1 NLGN3 NLRC3 NLRC4 NLRP14 NLRP6 NMNAT3 NMRK1 NOL12 NOTUM NOXA1 NOXRED1 NPIPB2 NPPA NR1D1 NR1D2 NR2E3 NR4A2 NRIP2 NT5DC4 NT5M NUP210L NXNL2 NXPH3 NYNRIN OAS3 OASL OGN OLFML1 OPN3 OTUD7A OVGP1 OXTR P2RY11 PAGR1 PAMR1 PAQR6 PARD3B PARD6G PBX1 PCDHA10 PCDHGB3 PCED1B PCK1 PDE2A PDE6A PDE6C PDE6G PDGFRL PDLIM2 PDZD4 PER2 PEX11G PGF PHF3 PHF7 PHGDH PIEZO2 PIGZ PIH1D2 PIK3IP1 PILRA PINX1 PITX3 PJVK PKD2L2 PKDCC PLA2G3 PLA2G4C PLA2G4D PLEKHA6 PLEKHG4B PLXNC1 PMEL PMF1 PMFBP1 PNCK PODNL1 POLN PP2D1 PPIL6 PPM1M PPM1N PPP1R3F PRDM1 PRELID2 PROK1 PROM1 PRORP PROX1 PROZ PRR22 PRR36 PRRG2 PRSS16 PRSS36 PSD4 PSG9 PSKH1 PTCH2 PTGS2 PTHLH PTPRH PXYLP1 QRICH2 RAB11FIP4 RAB33A RAB38 RAB40A RAB43 RAB6B RAB6D RAC2 RAD9B RALGDS RAPSN RARB RASGRP3 RASL10B RBM20 RBMS3 RBP2 RDH16 REEP6 REM2 RENBP RGPD3 RIMS3 RNF112 RNF224 RNF32 RORA RORC RSPH4A RUNDC3A RUNX1 RXFP4 SBSPON SCAMP5 SCARF2 SCN4A SCNN1D SCX SDR16C5 SEC14L5 SECTM1 SEMA5A SEMA6C SENP8 SERPINE1 SERPING1 SERTAD1 SGK2 SGPP2 SH3BGRL2 SH3GL3 SHC4 SHOC1 SLC10A5 SLC11A1 SLC13A4 SLC16A12 SLC16A8 SLC17A7 SLC22A1 SLC22A14 SLC23A1 SLC25A24 SLC30A2 SLC33A1 SLC33A2 SLC39A5 SLC43A2 SLC47A2 SLC49A3 SLC5A2 SLC60A1 SLC6A19 SLIT1 SMIM1 SMIM14 SNAI2 SNURF SOX18 SOX4 SP6 SPAG7 SPATA17 SPATA25 SPATA4 SPATC1 SPDYE6 SPMIP4 SPNS2 SPOCK2 SPRED3 SPTLC3 SRPK3 SRRM3 SSTR2 SSUH2 ST8SIA5 STAP2 STMN3 STOML1 STOX1 STPG3 STXBP6 SYCP2 SYN1 SYNC SYNPO SYP SYT7 TAGLN TAS2R3 TAS2R4 TAS2R5 TBC1D10C TBC1D3 TBC1D8B TBCK TBX15 TBX19 TBX2 TCEA2 TDRKH TEC TECTA TEF TEKT5 TEN1 TENM2 TEX19 TGFBR3L TGM2 THEMIS2 TLCD3B TMC1 TMC8 TMED1 TMEM117 TMEM129 TMEM232 TMEM236 TMEM26 TMEM269 TMEM45B TMEM59L TNFRSF13C TNIK TOGARAM2 TP53INP1 TP63 TP73 TPRN TRAPPC6A TREML2 TREX2 TRIM46 TRNP1 TRPA1 TSNARE1 TSPAN11 TSPAN2 TSSK6 TTC12 TTC13 TTC23L TTLL11 TTLL6 TUBA4B TUBB1 TUBB3 TVP23C TXNRD2 U2AF1L4 UBA7 UFSP1 ULK2 UNC13A UNC5CL USP6 VEPH1 VIPR2 VWA1 VWA5A VWA5B2 VWCE WAS WBP1 WDR31 WDR49 WDR72 WNT1 WNT5B WSCD1 WWOX XKR9 ZBED8 ZC3H12B ZCWPW1 ZFP1 ZFP41 ZGLP1 ZMYND15 ZNF132 ZNF25 ZNF292 ZNF425 ZNF490 ZNF497 ZNF575 ZNF599 ZNF619 ZNF695 ZNF724 ZNF773 ZNF846 ZNF862

Column: thnov11p3676s2.xls-BPTF-KOvsCtrl-AccID
Caption: Supplementary table S3  Click here for additional data file
Genes (425): AANAT ABCC11 ABI3BP ACSS2 ADAMTS14 ADAMTSL2 ADGRD2 ADGRF1 AEBP1 AGR2 AGXT AHR AIFM3 AK7 AKAP19 AKR1B15 ALG1 ALG1L2 ALK ALOX15 ANG ANGPTL3 ANKRD61 ANKRD63 ANO9 ANXA9 ARHGAP22 ARHGAP4 ARHGAP40 ARHGEF33 ASPDH ASTL ATG9B ATP6V0C AVIL AVPR2 BACH2 BAIAP3 BEAN1 BMP2 BRSK1 C11orf16 C12orf60 C1GALT1C1L C1QTNF12 C1orf116 C2orf92 C7orf25 CACNA2D2 CALHM3 CASKIN1 CCDC126 CCDC136 CCDC17 CCDC191 CCDC54 CCDC62 CCDC87 CCN1 CCNB3 CD27 CDC26 CDK1 CDNF CDR2 CDRT15 CES4A CFAP119 CFAP184 CFAP73 CFAP97D1 CFI CHGB CHRNB2 CHRNE CIMAP1C CLCNKB CLDN6 CMTM1 CMYA5 CNKSR1 CNTN4 CNTNAP2 COL2A1 CORIN COX16 COX6B2 COXFA4L3 CREB3L1 CTSK CTSS CXCL2 CXCL8 CYP27A1 CYP46A1 DCHS1 DDIT3 DENND6B DHCR7 DIRAS1 DKK1 DLL4 DNAJB13 DNAJC22 DOK7 DPF1 DPYSL3 DUSP18 DUSP5 E2F5 ECEL1 ECM1 EGR2 ELOVL3 ENKUR ENO2 EREG ERO1B ERVV-2 EXOC3L1 FAM117A FAM156B FAM171A2 FAM174B FAM194C FASN FBXO25 FBXW10B FGF21 FGFBP1 FGFR4 FLT4 FNDC11 FOXK1 FOXO1 FSIP1 FTCDNL1 FUT1 GALNT5 GATM GCA GCHFR GDF9 GDPD3 GLIPR1 GOLGA6L2 GOLGA7B GPD1 GPER1 GPLD1 GPR61 GPR75 GPRC5C GPRC5D GRIN2C GSTT2 H2AC4 H2BC12L H2BC13 HAP1 HBA2 HDAC1 HEATR4 HEPHL1 HEY2 HMGCR HMGCS1 HNF4A HOXA1 HOXA4 HOXB8 HOXC13 HSD17B13 HYLS1 ICA1L IDI1 IFIT2 IL1R1 IL6 INMT INO80B INSIG1 INSYN2A ISLR JAKMIP3 JCAD JTB KALRN KBTBD8 KCNG2 KCNG3 KCNH3 KCNJ18 KCNK12 KDM6B KIAA0319 KLF15 KLF5 KRCC1 LAT LBHD1 LDLR LEAP2 LGI2 LGI4 LGR5 LIPE LOC102724023 LRG1 LRRC19 LRRC56 LRRC73 LSP1 LYPD1 MAB21L3 MAGED1 MAP1A MAP3K6 MAP6D1 MAP7D2 MEGF8 MICOS10 MLANA MMP14 MMP7 MMRN2 MSMO1 MT-ATP8 MTHFR MTHFS MTUS2 MYADML2 MYCN MYH2 MYLK4 MYO1A MYO1H MYO7B NALCN NAT16 NEDD9 NEXN NHLH1 NHSL2 NIPSNAP3B NODAL NOX5 NOXRED1 NPIPB15 NR4A3 NSDHL NTN3 NTN5 NUDT7 NUTM2E NYAP2 OAZ3 OPN1SW OVCA2 OXCT2 P2RY2 PAQR8 PARP11 PAX8 PBOV1 PCDHA11 PCDHGA10 PCYT2 PDHA1 PDX1 PDZD4 PHRF1 PINX1 PITX2 PIWIL2 PLA2G3 PLAT PLCG2 PLEKHA6 PLEKHG6 PLPP7 POU2F3 PPM1N PPP1R15A PPP1R3G PRAG1 PRICKLE1 PROCA1 PRRG2 PSCA PSENEN PSG4 PSG5 PTAFR PTH1R PTPRQ PXT1 RAB41 RARB RASAL1 RASGEF1A RASL10B RASSF2 RASSF4 RCN3 RELL2 RFPL1 RGL1 RHCE RIMS3 RNF208 RPRML RPS10 S100A3 SACK1F SAMD9 SARDH SAXO4 SAXO5 SCOC SEPTIN1 SERPING1 SGK2 SH2D3C SH3TC2 SKOR1 SLAMF8 SLC12A5 SLC16A13 SLC16A4 SLC17A7 SLC18A2 SLC26A5 SLC28A1 SLC28A3 SLC2A1 SLC34A3 SLC38A3 SLC4A3 SLC51A SLFN12L SLITRK6 SLX1B SMPD3 SNAI2 SNORC SORCS2 SP5 SPA17 SPACA9 SPDYA SPDYE5 SPIN2A SPNS2 SPRY4 SQLE SRC SSC4D ST3GAL3 STAT5A STMN3 STPG3 STRADA STX19 STXBP6 SYNE4 SYT1 SYT7 SYT8 TACR2 TAS2R4 TBC1D10C TBC1D3E TBKBP1 TBX6 TCAP TCEAL3 TCF20 TCF7L1 TCHH TCIM TEX36 THBS1 TLCD4-RWDD3 TMEM191C TMEM216 TMEM220 TMEM25 TMEM26 TMEM54 TNFAIP3 TNFSF13 TNNT1 TP53INP1 TRAPPC12 TREX2 TRIM74 TRIML2 TRPV2 TSPAN1 TSPAN10 TSSK3 TTC39A TUB TXNDC5 TYRP1 UQCC5 WDR88 WFDC3 WNT11 WNT16 WNT8B WSCD1 YPEL1 ZBTB16 ZBTB49 ZBTB7C ZCWPW1 ZDHHC11B ZDHHC14 ZNF23 ZNF341 ZNF497 ZNF66 ZNF792

Column: thnov11p3676s2.xls-BPTF-signature-geneId
Caption: Supplementary table S3  Click here for additional data file
Genes (212): ABTB2 ADAMTS15 AK2 ALG10B ALKBH3 ALKBH8 ALOX5AP AMHR2 ANKS1B ANO3 ANO6 ARAP1 ARHGAP42 ARHGDIB ATF1 ATP23 ATXN7L3B B3GNT6 BBS10 BCAT1 BCDIN3D BICDL1 C12orf76 C2CD3 CADM1 CALCB CASP12 CATSPER1 CCDC81 CD163 CD44 CD82 CD9 CDADC1 CDK1 CDON CFL1 CHRM1 CNTF CORO1C CPM CRACR2A CREBL2 CRYBG2 CSRNP2 CTR9 CWC15 DAO DCLK1 DHX37 DIP2B DUSP6 DYNLL1 E2F8 EED EID3 ELK3 ELOA EMP1 ENO2 ETNK1 ETS1 EXTL1 EZH2 FAT3 FBXL14 FGF3 FNDC3A FOXK1 GABARAPL1 GARIN6 GDPD4 GDPD5 GJB4 GRIA4 GRIK4 H1-7 HMGA2 HOXA1 HOXB2 HSD17B6 HTR2A HTR3A INSC IPO8 ITPR2 KCNA4 KCNJ11 KDM2B KDM6B KICS2 KIF21A KITLG KLHL35 KPNA6 KRR1 KRT71 KSR2 LAYN LIMA1 LMO2 LRIG3 LRRC43 LRTM2 LUZP2 MAGOHB MAN1C1 MAPK4 MED19 MMP13 MMP20 MMP3 MRGPRX2 MRPL42 MSI1 MTNR1B MYCN MYEOV MYOM3 NAV2 NAV3 NCOR2 NECTIN1 NEDD1 NELL2 NKAIN1 NOS1 NR4A1 NT5DC3 NTF3 NTS OR4C45 OR4S1 OSBPL8 OTOG OVCH1 P2RX4 PANX3 PAX8 PCED1B PDE3A PGM2L1 PHLDA1 PKP2 PLCH2 PLEKHA7 PLEKHG7 PPM1H PPP1R12A PRDM10 PRMT8 PTHLH PTPRJ PTPRO PUM1 RBM19 RCN1 RFC5 RNF19B RNFT2 RPUSD4 RUNX3 SCAF11 SCGB1D4 SCN8A SERINC2 SERP2 SFN SHANK2 SIK2 SLC2A13 SLC41A2 SLC6A15 SLC7A1 SLC9A1 SLN SMCO4 SNRPF SNX19 SORL1 SPOCD1 SPX SRC SSPN STAC3 STARD13 SYT1 SYT10 TAPBPL TBX3 TCTN1 TDG TEX26 THAP12 TLCD5 TMCC3 TMEM117 TMEM119 TMEM132B TMTC3 TRIM29 TRIM44 TSC22D1 TSPAN18 TSPAN19 TXNRD1 VWCE VWF WNK1 WNT11 ZC3H12C ZSCAN20
